Paper: PMC8078755
Source: Rummagene, which extracts columns of genes from supplementary tables. Genes are given as human symbols even where the study used another organism, and not in the table's order.

Column: pone.0250109.s008.docx-0-Gene_symbol
Caption: IPF and normal lung and 152 genes between IPF and ADC were differentially expressed (S4–**S6**)  Differentially expressed genes in ADC compared to control.All up- or down-regulated genes (log2FC higher than 1 or lower than -1) in stromal cells derived from ADC compared to normal control lung.(DOCX)  Click here for additional data file
Genes (35): MEOX2, POSTN, HTR2B, GPNMB, CRACD, CSTA, HOXC6, ST6GALNAC5, COL11A1, CHRDL1, RELN, MFAP5, VAMP8, RSPO3, ACAN, IGDCC4, SLC24A3, S100A4, TNFSF4, CD36, RARRES1, ACTC1, TRIM55, COXFA4L3, PCOLCE2, DSG2, CHRM2, C11orf96, CHI3L1, SERPINF1, CYP1B1, CRLF1, HAPLN1, GPR160, TIMP3

Column: pone.0250109.s006.docx-0-Gene_symbol
Caption: IPF and normal lung and 152 genes between IPF and ADC were differentially expressed (**S4**)  Differentially expressed genes in IPF compared to control.All up- or down-regulated genes (log2FC higher than 1 or lower than -1) in stromal cells derived from patients with IPF compared to normal control lung.(DOCX)  Click here for additional data file
Genes (146): NPR3, MMP10, TSLP, CHRM2, TSPAN13, HOXC6, HHIP, CRISPLD2, MGARP, PALMD, KLF9, BNC1, BCHE, CSTA, EPB41L3, CXCL3, INSYN2B, COL15A1, PDE1C, OLFML2B, DNER, KRTAP2-3, CPA4, NALF1, LIN7A, MMP1, MEOX2, ACAN, MMP3, IL12A, PDE5A, DOCK2, GBP2, NEFH, ECHDC3, KIT, MCAM, FAM13C, HBD, LUM, DHRS3, IL13RA2, EREG, ACTC1, ANKRD33B, STC1, NTF3, GPAT3, TRPA1, SLC40A1, BRINP3, FLRT3, GPNMB, TRIM55, FBN2, PRUNE2, MEST, MME, IRX3, GCA, SLITRK5, MGP, POSTN, DDIT4, NTN4, GALNT15, ADAMTS5, RPS4Y1, ALDH1A3, CD36, EFEMP1, ANKRD1, DEPTOR, LDB2, CRLF1, BGN, MATN2, PRSS3, COL4A1, OLFML1, PSAT1, ITGA7, ASNS, NCF2, IFNE, FABP4, FGL2, IL24, LOC728392, KCNK1, LRRC17, CHRDL1, PODXL, SOX11, TRHDE, VAMP8, USP9Y, JAM2, CA12, MAN1C1, THBD, PLS1, LMCD1, SCN3A, PM20D2, CHI3L1, CLU, IL6, ACKR3, ROR1, CDH13, DCN, KDM5D, TMEM255A, CXCL12, TSTD1, DDX3Y, CLEC14A, BCL2A1, NLGN4Y, SERPINF1, PTN, SLC16A6, TPD52L1, HSPB3, CPS1, TRIM58, FGD4, ALPK2, EIF1AY, PRSS23, PCOLCE2, CADM1, COL10A1, ST6GALNAC5, RARRES1, SH3KBP1, MAP2, S100A4, TM6SF1, TNFAIP6, TFPI2, PRSS35, ELMOD1, TIMP3, MYOCD

Column: pone.0250109.s004.docx-0-Primer
Caption: at 95°C for 10 s, annealing phase (temperature specific for each primer pair, see **S2 Table**)  Sequences, annealing temperatures and amplicon sizes of quantitative RT-PCR primers used in this study.(DOCX)  Click here for additional data file
Genes (6): MMP3, MMP1, GAPDH, POSTN, HMBS, COL4A1

Column: pone.0250109.s007.docx-0-Gene_symbol
Caption: Differentially expressed genes in IPF compared to ADC.All up- or down-regulated genes (log2FC higher than 1 or lower than -1) in stromal cells derived from patients with IPF compared to ADC.(DOCX)  Click here for additional data file
Genes (118): USP9Y, CORIN, FOXE1, HOXC6, PCDHB2, MFAP5, IGFBP7, PRSS35, LIMCH1, SLC40A1, DOCK2, HTR2B, COL15A1, BAMBI, CHRDL1, C11orf96, ALDH1A3, SLITRK5, CDH13, MMP1, THBS2, CXCL5, KIT, ACTA2, CLIC3, GCA, PPP1R14A, HSD17B6, SPINT2, KCNK2, PPP2R2B, DDX3Y, SYNPO2, BCL2A1, MYOCD, FUCA1, BRINP3, COL11A1, PLA2G4A, IL6, CXCL3, FBN2, OLFML1, NPR3, DEPTOR, ACTG2, SLC16A6, DCN, SULF1, EIF1AY, LMCD1, LOC728392, COL4A1, IFNE, PODXL, PRSS3, LUM, CLEC14A, RPS4Y1, IL24, IRAG1, MEGF6, ANKRD1, PRUNE2, CPA4, JAM2, BCHE, MMP3, HSPB3, THBD, NTF3, TMEM255A, LRRC17, RBP1, ELMOD1, SLC24A3, HBD, COL4A2, KLF9, FABP4, EFEMP1, MAP2, NTN4, CCDC81, FLRT3, TSPAN13, GPAT3, MEST, TRPA1, TFPI2, HAPLN1, MMP10, TRIM58, MGP, TRHDE, ALPK2, EREG, IL13RA2, EDIL3, TPD52L1, DNER, ASNS, MGARP, PSG4, S100A4, GALNT15, LRRN3, DSG2, TSTD1, STC1, LBH, KDM5D, PRSS23, CADM1, ACTC1, S1PR1, ACKR3, CORO2B
